Source: Rummagene, which extracts columns of genes from supplementary tables. Genes are given as human symbols even where the study used another organism, and not in the table's order.

Genes (47): ABCD3, ACAA1, ACTA1, ACTN1, ALAS2, ANGPTL4, ARCN1, ARHGEF2, ATF4, AURKA, B4GALT1, C2, CASP3, CDH16, CDKN1A, COL3A1, CXCL10, CYP1A1, F2, FABP4, FADS1, FDPS, GREB1, GSR, IL4R, JAG1, KLK3, MAPK8, MX1, MYC, NDUFS3, NXF1, PAX6, PCNA, PDHA2, PGK1, POLR2H, PTPRC, SCP2, SHH, SLC19A1, SOCS2, STAT1, TFF1, TGFBR1, TJP1, VCAN
Column: bt-30-1-98-supple2.xlsx-Hallmark_pathways-JUNB

Genes (48): ABCD3, ACAA2, ACOT8, ADIPOQ, ALDOA, BRCA2, BTG2, C1S, CA12, CASP9, CCL2, CCNA2, CISH, CLASP1, CLDN7, COL5A2, CTNNB1, CYP51A1, DDIT4, FAH, HERPUD1, IL12B, IL6ST, ISG15, ITGA2, KLK2, MRTO4, NEUROD1, NFIB, NHERF1, NOTCH3, PDK1, PIK3R3, POLR2A, POSTN, PPOX, PRDX2, PROC, PSMD8, PTCH1, RHCG, SLC6A8, SMAD7, SPTBN2, TMED10, TNNI2, TSSK2, UQCRB
Column: bt-30-1-98-supple2.xlsx-Hallmark_pathways-CXCL2

Genes (47): ACADL, ACOX1, ACSL3, ACTN3, BAK1, C1S, CALR, CCL5, CCP110, CFB, COL5A1, COPB2, DCXR, DFFA, ENO1, FECH, FGFR3, FSTL1, GBE1, GRB2, IDI1, IFIT1, ISL1, JAG2, KIF11, MAL, MDM2, MYL1, NDUFS2, NHERF1, NOTCH2, NRCAM, PARN, PIM1, POLR2G, PPARG, PSMD7, SLC27A2, SPRY2, STAT1, TGFB1, TGFBR3, TMEM97, TNP1, TOP2A, TPD52L1, TXNRD1
Column: bt-30-1-98-supple2.xlsx-Hallmark_pathways-ATF3

Genes (48): ACADM, ACSL1, APH1A, C1R, CASP7, CCNB2, CCNG1, CDC5L, CENPE, CLDN19, CYP1A2, EXOSC4, FBN1, FDFT1, FPR1, HBEGF, HK2, HMBS, HSD3B7, IFIT3, IL12A, IL1R1, IL2RA, LIPE, LRPAP1, LYPD3, MMP14, MX1, MYB, NFKBIB, NKX2-2, NOS1, NOTCH1, NRP1, PFKL, PIAS1, POLR2E, PRSS23, RAB14, RRP9, SDHA, SET, SMURF2, SOD1, TFPI, TNNC1, TPI1, ZPBP
Column: bt-30-1-98-supple2.xlsx-Hallmark_pathways-NFKBIA

Genes (49): ACOT8, ALDOA, ALS2, ANXA9, ATP7A, CA12, CAMKK2, CCL20, CD3E, CENPA, CFLAR, CKS2, COL1A1, CSF2RB, DGAT1, DHCR7, DLG1, DLL1, DPEP3, ECH1, F10, FAS, GCLC, GSTA3, GYPB, HES1, HSD17B4, HSP90B1, HSPA2, IFI44, IFIT3, MAP2K6, MMP16, PCSK1, PDE6B, PES1, PFKP, PGK1, PKHD1, POLR2J, RBP4, SCG2, SERPINE1, SMURF1, SNRPA1, STC1, TNFRSF4, TNNC2, UQCRC1
Column: bt-30-1-98-supple2.xlsx-Hallmark_pathways-TNFAIP3

Genes (47): ABCC1, ACOX1, ADAM2, AKR1D1, ALAD, AMOT, ARF6, ATP6V0A4, AXIN2, BIRC3, BIRC5, BMPR2, CAT, CCND1, CD3D, COPB1, CYP2J2, DCLRE1B, ECI2, ENO2, ERO1A, FN1, HSD11B1, IFI35, IGFBP4, IL1A, LPL, MAPK9, MMP14, MYH3, NDUFA9, NKX3-1, NKX6-1, PDZK1, PLG, POLR2F, POLR2H, RAN, SIDT1, SLC7A5, SOCS1, SOCS3, SQLE, TFB2M, TJP1, TOB1, XBP1
Column: bt-30-1-98-supple2.xlsx-Hallmark_pathways-PTGS2

Genes (48): ABCD2, ACSL1, ACTL7B, AKT1, ALAS1, ALDOB, ANXA9, C1R, CD28, CDC20, COL17A1, COL6A3, CPT2, CRYBG1, CTSC, CXCL8, CYP27A1, DNMT1, EHHADH, ETV4, EXOSC5, EXOSC9, FZD1, GADD45A, GPX4, HMGCS1, IRF7, LAMP2, MAP2K5, MYL11, MYO9B, NDUFS4, NTF3, PGM1, PMAIP1, POLR2C, PSEN2, RHD, SERPING1, SKIL, SLC2A2, SRSF2, STAT3, SYBU, TMPRSS2, TNFRSF9, UNC5C, VEGFA
Column: bt-30-1-98-supple2.xlsx-Hallmark_pathways-CXCL1

Genes (48): ACSL3, ADGRG1, ADH1C, AGGF1, ALDH3A2, APPBP2, CASP8, CCL7, CD36, CELSR2, CTSL, DONSON, EGFR, FZD1, G3BP1, GAPDHS, GLRX, GSTK1, GYPA, HSPA5, IFIT2, IPO4, LYN, MAPK1, MPO, MYH9, NDRG1, NDUFS1, NECTIN1, NPY1R, NSDHL, OSMR, PEX1, PF4, PHLDA3, PLK1, POLR2K, PSEN2, RSAD2, SCN10A, SEC11A, SERPINE1, SHROOM2, SKI, TNNT3, TUBA4A, VEGFA, XBP1
Column: bt-30-1-98-supple2.xlsx-Hallmark_pathways-IER3

Genes (49): ACVR1, ATF3, C4BPB, CCL22, CENPN, CLDN9, COL1A2, CYP8B1, DCX, DUSP6, EED, F5, FZD7, GPAM, GTF2H3, HCLS1, HEY1, HK2, HSD17B4, IFI44L, IGF2R, IL2RG, JUN, LSS, MIX23, MXI1, NDUFA2, NDUFAF4, NOTCH4, OAS2, PDZK1, PLCB4, PLCG1, PRDX1, RRAGD, SELENBP1, SERPING1, SLC1A5, SRPX, STARD7, TAP1, TAS2R4, THBD, TJP3, TNNT2, TTK, TUBA3C, TUBGCP3, UGDH
Column: bt-30-1-98-supple2.xlsx-Hallmark_pathways-CD83

Genes (49): ADIPOR2, ALDOC, ASL, BCL2L11, BLVRB, BMPR1B, C2, CASQ2, CCNE1, CDH3, CDKN2B, CKAP5, COL4A1, COPE, CPT2, CXCL11, DTNB, DTX1, EXOSC1, FGFR1, GINS1, GLI1, HK2, IFITM1, IFNGR1, IL18, LDHC, LEF1, M6PR, MDGA1, MET, MLYCD, MMP13, MVD, NDUFS8, NOC4L, NPM1, NRIP1, PGR, PKM, PMEPA1, PNPLA8, POLR2D, PRC1, PRDX6, SCG5, SPCS1, TAP1, TRIB3
Column: bt-30-1-98-supple2.xlsx-Hallmark_pathways-CCL20

Genes (49): ACAA2, ACTC1, AXIN1, BUB3, CCR7, COL4A2, CRTAM, CTNND1, CYP4A11, DDX25, DLL1, EIF2AK2, EPHX1, ERCC3, ETV5, EXOSC5, F12, F7, FOXA2, GCLM, GINS4, GPI, GSK3B, GYPE, HK2, HTR1D, IFI27, IRS1, LDLR, MAF, MCL1, MLPH, MYC, NCOR2, NDC80, NQO1, PEX11A, PHLDA1, PHYH, PPT1, RACGAP1, RET, SDHB, SFN, TFRC, THY1, TMEM8B, TNFRSF21, TYK2
Column: bt-30-1-98-supple2.xlsx-Hallmark_pathways-CXCL3

Genes (49): ALAS1, AP3S1, ASNS, CCND2, CDH1, CFI, CTSS, DDB2, DDIT3, DECR1, EDN1, EIF3D, ETFB, FADS1, FZD5, GCK, GRPEL1, GYPC, H2AZ1, HSPB8, IFNG, IL13RA1, IL1B, IL2RB, IRF9, ITGB2, KIF11, LDHA, MAP2K3, MAST3, MXI1, MYB, MYOM1, NKD1, NNT, PREX1, PRM2, PTPRM, RETSAT, RSAD2, SERPINE1, SLC27A5, SLIT1, SRM, THY1, TM7SF2, TXN, VCAN, ZMAT3
Column: bt-30-1-98-supple2.xlsx-Hallmark_pathways-MAFF

Genes (49): ACOX1, AKT2, AKT3, ALDOC, ARFGAP1, ARHGEF3, ATP5PO, BET1, CD3G, CD40, CDK6, CDKN1A, COL5A2, CTLA4, CYP7B1, DDB2, ECH1, EGR3, EPB42, EXT1, GSTM4, ICAM1, IGFBP3, JUNB, LGMN, LIG1, LIMA1, MAFB, MAML2, MMP2, MX2, MYL4, NUSAP1, OASL, PA2G4, PCSK9, POLR1C, SLC27A2, SLC2A1, SLC6A3, SOD2, SPTAN1, TCP11, TLR2, TMEM97, TPBG, WNT5B, XPO1, ZBTB10
Column: bt-30-1-98-supple2.xlsx-Hallmark_pathways-NFKB2

Genes (49): ACADM, ATP5MC3, C3, CD86, CKS2, CLCN3, CLDN8, CUL1, CXCL9, CYP27A1, CYP2C18, DIABLO, EBP, ECI1, EGR3, EI24, EIF2AK2, EPHB4, FBL, FEN1, GNL3, HEY2, HMGCR, IFNGR2, IFRD1, INS, IRF1, ITGAV, KRT19, MAD2L1, MYBPH, NFIL3, NOTCH1, NUMA1, P4HA1, PEX13, PIAS2, PLG, PPBP, PRDX4, RAC1, SIPA1L1, SLC25A10, SLC4A1, SMAD1, TGFBI, VCL, WFS1, XPC
Column: bt-30-1-98-supple2.xlsx-Hallmark_pathways-TNFAIP2

Genes (49): ADM, AP2S1, ARL3, ARRB2, BAX, C1QA, CD83, DCBLD2, EIF4A1, ELOVL5, F9, G0S2, GUSB, HADH, IFIT2, IL10, IL10RB, IL6, JAG1, KIF2C, LRIG1, MCM2, MYH7, NDUFS7, NOLC1, NR1D2, NRP2, OAS3, PAPOLB, PCNA, PDX1, PERP, PEX14, PEX26, PLOD2, PSENEN, PTS, RHCE, RIPK1, SCD, SELENOS, SERPINA5, SHROOM2, SMAD6, SPARC, SPCS3, SPTBN1, SRPRB, TGM1
Column: bt-30-1-98-supple2.xlsx-Hallmark_pathways-HBEGF

Genes (49): ABCC8, AGXT, AKT1S1, ATP5F1A, ATRN, BIK, CANX, CASP1, CLTC, CTSO, CXCL10, CYB5A, DDIT4, DNAJB9, FABP1, GABRA3, GHRL, IDH1, IKZF2, IL1B, IL6, INSIG1, JUNB, KCNJ8, KDM4B, KIF2C, LUM, MAML1, MCM4, MKI67, MYH8, NECTIN3, OAZ3, OLFM1, P4HA2, PCDHB1, PDLIM1, PFKFB1, PMVK, POLR2I, PPP1R15A, RHAG, SCP2, TLE3, TNFSF10, TUBA4A, UBE2N, WDR43, WNT5A
Column: bt-30-1-98-supple2.xlsx-Hallmark_pathways-KLF6

Genes (49): ACOX2, ACTN2, ACTR2, ANXA2, AP2M1, APP, ATF3, AURKB, BCL10, CTSV, CUL1, ENO1, FABP2, GZMA, HSD3B7, IAPP, IL10, IL1A, IL1R2, IRF8, IRF9, KAT2A, KIF5B, LAMC1, LYN, MCM5, MVK, NAP1L1, NDUFV1, NECTIN2, NGLY1, NPY1R, PEX7, PGAM1, PGR, PHF7, PSAT1, RABEPK, SORBS1, SUPT4H1, TAL1, TAP1, TGIF1, THRB, TLE1, TLR2, TMPRSS6, TSPYL2, TXNRD2
Column: bt-30-1-98-supple2.xlsx-Hallmark_pathways-BIRC3

Genes (48): ACADS, ADAM9, ADD3, BAX, BID, BIRC3, CBX3, CD4, CLDN14, CORO1A, COX5B, CROT, CXCL10, DGAT1, EPHX1, FURIN, GAS1, GNAI1, GNPAT, HADH, IL1R1, IL3RA, JAG1, L1CAM, LAMTOR5, LOX, LPL, MCM7, MMP9, NFYA, NOP16, ODF1, PFKP, POLD3, PRKAR2A, PYGB, RER1, RHOBTB3, SCNN1A, SP110, SRP9, TNFRSF18, TNNI1, TPX2, TTK, UBE2J1, WNT2, YPEL1
Column: bt-30-1-98-supple2.xlsx-Hallmark_pathways-PLAUR

Genes (48): ABCD2, ACRBP, AK4, APC, ATF3, CALM3, CALR, CCT3, CD69, CDKN1A, CDKN1B, COL3A1, CRYAB, CYP39A1, DDX60, DHRS3, DTX4, ELK4, FASTKD4, FGF9, FLOT2, G6PD, HIBCH, IFI44, IFNAR1, KIF1B, LAMC2, LCAT, LCK, LDHA, MELK, NEUROG3, PLG, POLR3GL, PROZ, PTPRC, RYR2, SC5D, SESN1, SMAD3, SMC4, SPTB, TPD52L1, UCK1, UQCRH, WNT6, XBP1, YWHAB
Column: bt-30-1-98-supple2.xlsx-Hallmark_pathways-ZFP36

Genes (49): ABCA3, ABCC4, AREG, ARF1, ATXN1, BST2, BUB1, C1QBP, C1QC, CASP3, CCN2, CEP250, DCBLD2, DDX18, ECM1, ELOVL2, FADS2, FAM162A, FDXR, FKBP1A, FOXO1, GADD45A, GDNF, HMGCL, HRAS, ICAM1, KHSRP, MMP1, MMS22L, MSRA, MTHFD2, NCK1, NDUFA1, NKX6-1, P4HA1, PLAUR, POLR3C, PTCH1, SAP30, SCP2, SGCG, SLC25A17, SLC35D1, SPP1, THY1, TNFRSF1A, UBE2L6, UROD, YBX2
Column: bt-30-1-98-supple2.xlsx-Hallmark_pathways-ICAM1

Genes (49): ADAM19, AKAP7, AKT3, ATP5F1C, C2, CAMK1D, CAP2, CCRL2, CENPF, CFB, CSNK2A2, CYP7A1, DDIT3, DECR1, DNAJC3, ELOVL5, FADS2, GSS, GTF2B, HBQ1, HMGCR, HRC, HSD17B11, IL17RB, INHBA, MAP3K7, MBP, MYD88, NAA38, NCOR2, NF1, NIP7, NRP1, OCRL, PAFAH1B1, PDK1, PEX2, PFKFB3, PIDD1, PMM2, PPARD, RASGRP1, RET, TAGLN, TIMP1, U2AF1, USP18, VASP, XAF1
Column: bt-30-1-98-supple2.xlsx-Hallmark_pathways-JUN

Genes (49): ACAA1, ACVR1B, ALDH1A3, AMBN, AQP9, ATP5F1B, ATP8B1, BMP1, BMPR1A, CDC42EP2, CDKN1B, CDKN2C, COL7A1, DCAF11, DKK4, DPP4, EXOSC2, FAM162A, FMO3, GCG, HACL1, HLA-A, HSD17B7, ICA1, IDH1, ITGB1, KAT2A, NAA11, NASP, NRIP1, OLR1, PIKFYVE, POLR1D, PRDM2, PSMB8, RACGAP1, RASA1, SAT1, SLC2A3, SP110, SRXN1, TFPI, TMBIM6, TNNT1, TPBG, UBE2L3, VEGFA, VLDLR, WDR74
Column: bt-30-1-98-supple2.xlsx-Hallmark_pathways-EGR3

Genes (49): ANXA13, ASS1, AZGP1, BNIP3L, BYSL, CDKN2A, CENPE, COX7B, CSF3R, CTNNB1, DES, DPP4, EFNA5, EREG, ERMAP, ETS2, FOS, HAO2, HDAC2, HEYL, HIPK2, IDH1, IFIH1, ITGB2, KIF3B, KLK1, LFNG, LOXL2, ME1, MON2, NCBP2, NOP14, NQO1, NUDT21, OASL, PDGFA, PIPOX, SDC1, SSBP1, TALDO1, TBK1, TFF1, TNF, TOGARAM1, TSPAN1, TULP2, VWF, WARS1, ZYX
Column: bt-30-1-98-supple2.xlsx-Hallmark_pathways-IL1B

Genes (48): ABHD2, ACTN4, ACTR3, ADAD1, ADAM8, AEN, AKR1C3, ARFGEF2, ATF6, BATF3, BST2, C3AR1, CCDC88A, COL6A2, DKK1, EGLN3, EIF2AK1, FGA, GSN, HIPK2, HLA-DQA1, HSD17B11, HSPD1, ITGB3, KLKB1, MAPT, MGLL, MYOZ1, NELFE, NUP205, OXSR1, PAX4, PEX6, PSMB8, PTK2, RTN1, SCD, SDC2, SDHD, SERPINA10, SKP1, SLC34A3, SREBF2, SRSF1, TAP1, TFF3, TPI1, TST
Column: bt-30-1-98-supple2.xlsx-Hallmark_pathways-BCL2A1

Genes (49): ALOX12B, APP, BHLHE40, CD1D, CD59, CLDN4, CPOX, CRAT, CRMP1, CYCS, E2F1, E2F5, ERO1A, F11, FKBP4, GLRX2, GNA15, GTF2F1, HYOU1, IFI44L, ITGAV, KIF15, KLF10, LGALS3BP, MCCC1, MLYCD, ORC6, P4HA1, PC, PCYT2, PLK4, PPM1D, RBX1, REG1A, RYR1, SAT1, SCNN1A, SLC22A1, SLCO2A1, SLPI, SMAD3, SOD1, SYCP1, SYT13, TCF7, TCP1, TMED2, TNFSF10, UBE2C
Column: bt-30-1-98-supple2.xlsx-Hallmark_pathways-PPP1R15A

Genes (49): ABAT, ACSS2, ACTR2, ADAR, B4GALT7, BIRC5, BMP2, CADM3, CALCB, CASP6, CD80, CMKLR1, CR2, CSRP3, CXCL1, DBI, DDX4, ERCC5, FOXO3, GNPAT, GSTM3, GSTO1, HMOX2, IFITM3, KDM3A, MCM2, MCM6, MPP1, MYD88, MYH9, NAPG, NDUFA6, NOP2, PCBD1, PCNA, PEX11B, PGLYRP1, PGM1, PRKG2, PTGER2, RAB27A, RRP9, SCGN, SLC27A2, SLC7A1, TCF7L2, THBD, THBS2, WNT1
Column: bt-30-1-98-supple2.xlsx-Hallmark_pathways-ZC3H12A

Genes (49): A2M, ADAM12, ARG1, ARRB1, ATF3, BTG1, CCND3, CCNG2, CNTROB, COL16A1, DDX60, DENND5A, DHCR24, EIF3B, ENG, FBP2, FES, FGGY, FLNB, FURIN, GCNT1, GLRX5, HLA-DRA, HNF1A, HSD3B1, HSPB1, IDH1, ISG20, ITGA3, ITPR2, LIG1, LONP2, MCM3, MLF1, MMP11, MMP15, NDUFAB1, NOP56, NUMB, PLK4, PPAN, PTGER4, REEP5, RETSAT, SEMA3B, SQSTM1, TMX1, VAV2, VEGFA
Column: bt-30-1-98-supple2.xlsx-Hallmark_pathways-SOD2

Genes (49): ABCA2, ADAM17, ADH4, APC, ATP2A1, BCL2L13, CDO1, CELSR1, COX8A, CSF2RA, CXXC1, ERCC1, FASLG, GBP2, GPER1, IDH1, IGFBP3, ITIH5, LAP3, LDHA, LFNG, LGALS3BP, LIF, MMP10, MMP11, NF1, NF2, NNMT, NOP56, PAM, PFKP, POLE, PSMD14, PTTG1, RUNX1, S100A10, S100A4, SLC25A4, SLC2A1, SLC2A4, SORD, SPRR3, SQSTM1, STXBP1, TEKT2, THY1, TSPAN5, TXNIP, XBP1
Column: bt-30-1-98-supple2.xlsx-Hallmark_pathways-NR4A2

Genes (49): ACO2, ATP6V1B1, B4GALT1, CDK1, CELSR2, CHGA, CHPF, CKM, CNTFR, DVL2, EGR3, ERCC4, ETHE1, F8, FIS1, FMO1, GBE1, GBP4, GYS1, HAO1, IGFBP1, IL15, IL15RA, IL2RB, IRF1, LLGL2, MSX1, NDUFB4, OSBP2, PHTF2, PPM1A, PRIM2, PRKCA, RCL1, RND3, RPS6KA1, SCAMP1, SLC19A2, SLC25A10, SNRPA, SPATA6, SPOCK2, SPR, STK39, SUCLG1, TLR1, TMEM158, TPM1, TSC1
Column: bt-30-1-98-supple2.xlsx-Hallmark_pathways-IL1A

Genes (49): ACHE, AGR2, ALDH9A1, ANK1, ATP5MC1, B3GAT3, CD44, CDC27, CDH2, CDKN2B, CNOT4, DTX2, ECH1, EDN1, F10, GADD45B, GAPDH, GPX3, HLA-G, IER3, IRF8, IRF9, KIF4A, LGMN, ME1, NAMPT, NEXN, NPM1, PEX16, PEX6, PGK2, PLPP3, PLSCR1, POLD4, PPARD, PTPN11, PWP1, RAB31, RAD51AP1, RTN4RL1, SERPINH1, SH3GL2, SVIL, TNFAIP3, TPD52, VDR, VNN1, VTN, XIAP
Column: bt-30-1-98-supple2.xlsx-Hallmark_pathways-RELB

Genes (48): ABCB4, ABCD1, AIMP2, APEX1, BHLHE40, CBS, CDH1, CDH6, CHST12, CNTRL, CTSB, CYC1, DCP2, EHHADH, ESPL1, FAS, HLA-DMB, HPN, HSPA2, IDI1, KRT19, MAPKAP1, MMP2, MYBL1, MYOM2, NCOA6, NCSTN, NELFB, NFE2, NR3C1, NRP1, NUPR1, OPRK1, PCSK2, PDGFC, PHYH, PML, POR, PRDM1, PSMB9, RAB2A, RFC2, SCAF4, SHOX2, ST3GAL6, TIMP1, TP53, UPK3B
Column: bt-30-1-98-supple2.xlsx-Hallmark_pathways-TRAF1

Genes (49): ACRV1, ACSL1, ADAM15, AHSP, ALDH9A1, ANGPTL4, APOH, B2M, CCN5, CDK5R1, CDKN2D, COG2, COL11A1, CTSB, FBXW11, GALNT3, GAMT, GUSB, HAX1, HDAC5, HERC6, HS2ST1, ID1, IL18, IL7, INSM1, ITGB8, MAD2L1, MREG, MYL6B, NCOA3, NDRG2, NDUFB6, NOTCH1, OLFM1, PDIA6, PIM3, PLCB1, PML, PSMG1, RFC2, RPA2, RRP12, SERPINA1, SOD1, SULF2, TUBGCP5, TXNL4A, YTHDC1
Column: bt-30-1-98-supple2.xlsx-Hallmark_pathways-BTG2

Genes (48): ABCB1, ADAM10, ATP5F1E, ATP6V0D1, BAK1, BLVRB, CCND2, CD79B, CLPB, CTSO, EEIG1, ELL, ETS1, FASN, HADHB, HNRNPR, IFIH1, IGFBP2, IGFBP6, IL4, JUN, KIF4A, LEFTY2, MAP7, MBL2, MGST1, MLYCD, MPI, NEK2, PPARG, PPRC1, PRG2, PRODH, PSPH, PTAFR, PTK2, RAF1, RPA3, RRAD, SAMD9, SPTA1, SST, THBS1, TPM2, UPB1, VAMP3, VLDLR, YWHAG
Column: bt-30-1-98-supple2.xlsx-Hallmark_pathways-DUSP1

Genes (48): ABCC1, ABCG8, ADGRL2, ADM, AHR, BRCA1, CAMK4, CD40LG, CDKN1C, CMPK2, COX5A, CRISP2, DCXR, DNAJB9, EBI3, ECH1, ECHS1, ELP4, ERGIC3, F13B, FAP, FLNB, FRAT1, GNPDA1, HADH, ISOC1, JAG2, KIF22, LGALS3, LYN, MAP2K3, MAPRE1, MMP9, MSMB, MYL2, NAMPT, NDUFAB1, OPHN1, PREB, PRF1, PSMB2, RYR1, SERPINE1, SUV39H1, TAF10, TCOF1, TNF, UBE2L6
Column: bt-30-1-98-supple2.xlsx-Hallmark_pathways-MAP3K8

Genes (48): ACADS, AKR1A1, AQP9, ATF5, BGN, BNIP3L, CBLB, CD247, CDKN1A, CKMT2, CLTB, CSNK1E, DAP, DLG1, DOP1A, FGD6, FKBP5, FTL, GATA3, GPD2, GPR19, HMMR, HPRT1, IFI27, IFITM3, INHBE, LAMB3, LDB1, LOX, LUM, MCM5, NINJ1, PDCD4, PLAUR, PTGES, RPTOR, RRM2B, SEC31A, SRPRB, STC2, TIMP1, TMPO, TNFRSF1B, TRIM33, UQCRC2, WNT7A, YWHAH, ZC2HC1C
Column: bt-30-1-98-supple2.xlsx-Hallmark_pathways-ETS2

Genes (48): ADAR, ADIG, AFAP1L2, AKAP4, ANXA5, ATOX1, ATP2B4, BCL2L11, BHLHE40, BIN1, BRCA2, CA2, CALCR, CCND1, CFL1, CLDN11, COX6A1, CRLF2, CTSV, CXCL6, DPYSL2, EPHX2, FOS, GCK, GOSR2, HERC3, HK2, IGFBP3, IL2, ISOC1, KPNA2, MCM6, NDRG1, NFKB1, PAK3, PDK4, PDP1, PPFIA4, RAB31, RBPJ, RETREG1, RTP4, SERPINH1, SLC22A4, SLC29A3, SUPT5H, UBE2T, VAMP4
Column: bt-30-1-98-supple2.xlsx-Hallmark_pathways-F3

Genes (46): ABCD1, AHCY, ATP5F1D, B3GAT1, BCL2L1, BTG3, C4BPB, CBX3, CCNA1, CDH4, CDK4, CDKN3, CLIC2, ECHS1, EDN2, FSTL1, FZD8, G6PC2, HLA-DMA, HSD17B10, HSPA9, IGFBP4, IL2RG, INHBA, LHX2, LY6E, MMP8, MYH1, NIPBL, NME1, NR1H4, PGM3, PLK1, PPFIA4, RPA3, S100A10, SERP1, SIAH2, SPP1, STAT2, STK25, TJP1, TNFRSF1B, TP53INP1, VPS4B, WDR90
Column: bt-30-1-98-supple2.xlsx-Hallmark_pathways-SDC4

Genes (46): A2M, ALDH1A1, CCT6B, CD14, CD160, CDC25A, CDK1, CHKA, CHPF2, COMT, COX6C, DNAJC12, EGLN2, ENO3, ETV1, F2R, FBXW7, GABARAPL1, GPRC5C, HMGCL, HOMER2, HSPA5, IRS1, MAFF, NAPA, NFKBIA, NFYB, OSM, PEX14, PEX19, PKLR, PLEK, PLK1, POSTN, QDPR, RASA1, SAMD9L, SLC20A1, SNAPC5, SNRPD1, STAT1, STAT2, TP53, TRAF2, TRAK2, ZNF185
Column: bt-30-1-98-supple2.xlsx-Hallmark_pathways-EGR1

Genes (46): ACADVL, ACSL5, ADIPOR2, AOX1, ATP5PF, C5, CDK9, CLEC4A, CS, CXCL9, DDIT4, EEF1B2, EGLN3, ELL2, ERCC2, FLII, G6PD, GCLC, GNAS, GNGT1, GP9, GSTM2, H2AX, IRF4, LIF, LMO2, LY6E, MCM3, MMP10, MSX1, MYC, NEK2, NHP2, NPC1, PACRG, PHB1, PLK3, PTPN1, SATB1, SKP2, SLC19A2, SORBS3, SSRP1, THY1, TIAM1, TNFSF10
Column: bt-30-1-98-supple2.xlsx-Hallmark_pathways-IL6

Genes (46): ACAT2, ALDH9A1, BNIP3L, CCND2, CDC25B, CFB, CLDN8, DCTN1, ECH1, FXYD1, GSG1, H2AX, HEY2, HSD17B11, HSD17B4, HSPD1, ID3, IFITM2, IL10RA, KEL, LGMN, MASP2, MCM4, MDH2, NDUFB3, PLAUR, PTPN2, RASA2, RFC3, SBNO2, SLC1A4, SLC22A12, SLC2A3, SPP1, SRGN, SRP14, STX7, TIAM1, TNFSF15, TOP2A, TSPAN13, UAP1, UBE2N, WASF1, XPC, ZC2HC1C
Column: bt-30-1-98-supple2.xlsx-Hallmark_pathways-TNF

Genes (45): ADCY2, AK1, AMACR, AVPR1A, BMPR2, C3, CA4, CAD, CASP4, CDK4, CHST6, CXCL12, DDAH2, DHCR24, EDAR, EVL, FGG, FHL2, FZD2, HELZ2, HEY1, IDH3B, IFNGR2, IGFBP3, IL1B, INHBA, JUNB, MCM6, NOG, NR4A1, NTNG1, PLA2G4A, PLK4, PNP, RANBP10, RPA2, SEC22B, SEC24D, SLC25A1, SLC7A5, SPMAP2, TNC, TOP2A, TPM3, TSPAN7
Column: bt-30-1-98-supple2.xlsx-Hallmark_pathways-KDM6B

Genes (44): ACADL, ADGRE1, ADH1C, ARID4B, BCL2, BIRC5, BMPR1A, C8A, CDC6, CDKN1B, CLDN15, CSF1, CXCL11, CYP46A1, DMD, DUSP2, ELOA, ELOVL5, F2, GLS, HDAC11, HGFAC, HSPA4L, ITGBL1, KCNMB1, LMAN1, MAP3K8, NFIL3, OGDH, PLSCR1, PTPA, RAB31, RPL18, SCUBE1, SSR1, TFPI2, TLR3, TNFRSF12A, TRIAP1, TRIM10, TRIM21, TRIO, VPS45, XBP1
Column: bt-30-1-98-supple2.xlsx-Hallmark_pathways-NFKB1

Genes (44): ADH7, ARHGEF11, BAK1, CASP4, CCNB2, CCNF, CDC34, CLU, CREBBP, CST8, CX3CL1, EDEM1, EMP1, F11, FOS, IFNGR2, IGFBP3, IL12B, IL18R1, LPAR1, LSP1, MYBBP1A, NDUFB8, NID2, NUDT19, PEX13, PGAM2, PGK1, PKP3, PLAU, PMAIP1, PMEPA1, RHOB, SLA, STX16, TAF12, TENT5C, THBS3, TOB1, TRIM21, TSPO2, USP18, VAV3, ZAP70
Column: bt-30-1-98-supple2.xlsx-Hallmark_pathways-LIF

Genes (44): ADAM9, AREG, CCND2, CD74, CDADC1, CHRNB1, CHST1, CROCC, CSF1, CYP26A1, CYP26B1, DCC, DDX18, DDX39A, EDC4, ERRFI1, FGF6, GRPEL1, ID2, IDH1, INPP4B, ITGB5, KATNB1, MCM5, MMP14, MYC, NDUFA6, NECTIN4, NELFCD, PARP14, PRDX5, PRKCA, PTGS2, PTS, RBPJ, RHOB, RRM2, STAG3, STX4, SURF1, TNF, UROS, UTP20, YKT6
Column: bt-30-1-98-supple2.xlsx-Hallmark_pathways-PTX3

Genes (43): APAF1, CD40, COX6B1, CRAT, CTPS1, CTSC, CXCL6, ECSIT, EIF2AK3, EPSTI1, FKBP5, GPC1, GPX3, GSN, HHEX, HK1, HMGB2, HSPA1L, HSPE1, JAM3, KIF5C, KRT4, LMNB1, MAOA, MCCC2, MGMT, MMP3, OVOL2, PEX11A, PF4, PPP1CA, PRC1, PRMT3, RPS2, RRP12, S100A1, SNX2, SPEG, STK25, TAF13, TRIB3, TRIM26, XK
Column: bt-30-1-98-supple2.xlsx-Hallmark_pathways-FOSL1

Genes (43): ACLY, ANLN, ARFGEF1, BUB1B, C1S, CAPN2, CDH11, CITED2, CXCL13, CXCL16, E2F3, ETFBKMT, FARSA, FHL1, GBE1, GFUS, GLRX, GSTM3, HAO2, HSD17B6, IDE, LDHA, MTHFD2, NDUFB5, PARP12, PDAP1, PDGFA, PDGFRB, PRKCE, RALB, SELENOP, SERPINA6, SIAH2, SLC25A23, SNCA, SPTBN1, TAF6, TNFRSF9, TRAF2, TRIB2, TSKU, USP15, VIM
Column: bt-30-1-98-supple2.xlsx-Hallmark_pathways-NR4A1

Genes (40): ABCB1, ACTN3, ADCY9, ALG1, ARF1, B2M, CAPG, CAVIN2, CDK5RAP2, CLTA, COXFA4, CR1, DNAJB8, EPHX2, GNMT, HSD17B7, INSL5, ISG20, ITGB4, KIF15, LOXL1, LYN, MAP3K6, MARK3, NDRG1, NDUFS2, NMI, PLAT, RFC3, RIGI, RUVBL2, RXRA, SDCCAG8, SLC23A2, SLC7A11, SRPRA, TAF9, TNFRSF12A, TSPO, WWTR1
Column: bt-30-1-98-supple2.xlsx-Hallmark_pathways-JAG1

Genes (43): ACTG1, ACVR2A, BCAR3, BCL3, BLVRB, BSG, CCND2, CHEK1, CLN5, DUSP6, EZH2, FAS, FBLN5, FN1, GALK1, GFPT1, GP1BA, GTF2A2, IL13RA2, IL15, KRT19, LAS1L, LTBP1, MCEE, MKNK1, NDUFB1, NOLC1, PCP4, PEX5, PRDX5, PRNP, RALGDS, RASA1, RASGRP1, RNF31, RNPS1, SCARB1, SMC3, SSR1, ST3GAL4, TCAP, TMPRSS3, UBAC1
Column: bt-30-1-98-supple2.xlsx-Hallmark_pathways-CCL4

Genes (42): ACAT2, AKT2, BCL10, CA1, CAMK4, CDK1, CFHR2, CHEK1, COL12A1, COX4I1, CTSH, EIF2S1, ERN1, GLA, HACL1, HLA-C, IL17RA, IPCEF1, ITGAV, JAG1, KMT2D, LDLR, LTB, M6PR, MUC1, MYLK, NLRC5, PEMT, PENK, PRPS1, PUS1, PXMP2, SELENOW, SERPINA3, SERPINB2, SERPINB5, THBS1, TUBGCP2, UBE2S, VPS37D, WSB1, XIAP
Column: bt-30-1-98-supple2.xlsx-Hallmark_pathways-GCH1

Genes (42): ABCG4, ALDH1A2, AUH, B4GALT1, BBOX1, BDKRB1, CA2, CASP1, CHCHD10, COX7C, CXCL10, DGKA, ELN, ESPL1, FKBP14, FNTA, GOT1, GPD2, HSPE1, IFNGR1, IRF1, IRF4, KAZN, LGMN, LPIN1, MAOA, MYL3, NME1, NMI, NR1I2, NSD2, OLR1, PTEN, PYGM, RANBP1, RBPMS, SGMS1, SMC4, SQSTM1, TIMP1, TMEM8B, WFS1
Column: bt-30-1-98-supple2.xlsx-Hallmark_pathways-CCL2

Genes (42): AK2, ARHGDIA, BSG, CACNA1A, CCR5, CDH11, CFH, CST7, CTNNB1, CYFIP2, FADS2, FBXO6, HDAC1, HMGB3, HPGD, HRH1, IDO1, IL9R, KYNU, LAMA3, MAK, MAP1S, MAPT, MCM5, MDH1, MKI67, MYH7, NR0B2, PDK1, PYGM, RNMT, RXRB, SLC27A2, SLC29A2, SPARC, STC1, TRIM14, TSPO, UQCRFS1, USO1, ZBTB17, ZC3H14
Column: bt-30-1-98-supple2.xlsx-Hallmark_pathways-RCAN1

Genes (42): ALDH1A3, ALDH9A1, APOE, ARHGAP27, BRDT, CD40LG, CDC20, CNBP, COIL, COMP, DBF4, DCTPP1, DHPS, ERCC2, F3, FH, FKBP4, FN1, FOXO3, GPX8, GRK2, IARS1, IRF1, KLF4, LDB3, PDLIM3, PSMB10, PSMC2, RGN, RGS4, RSU1, SDHC, SLC35A3, SPDEF, STAM2, TDRD7, TFRC, TSG101, UBE2D3, WIPI1, WLS, ZNF292
Column: bt-30-1-98-supple2.xlsx-Hallmark_pathways-DUSP2

Genes (42): AMMECR1, APOA1, ATP6V1F, BST2, BTG1, C8B, CD36, COL5A2, COX6A2, CXCL11, CXCL12, DHX58, DNM1L, DOCK4, FGF17, GALK1, GSR, HLA-DOA, HMGCS2, HSPB1, ICAM1, IP6K2, KLF1, LTBP2, MSH2, PHKG2, PLK1, PNRC1, POLE4, PPIF, PRDX1, PTGFR, RBBP8, SERPINE1, SPOCK1, SUPV3L1, TACC3, TLR7, TNFRSF12A, UBE2E1, UQCR10, YIF1A
Column: bt-30-1-98-supple2.xlsx-Hallmark_pathways-EHD1

Genes (40): ADA, ADD1, ALAD, ANTXR2, BMP1, CA2, CCL2, CDC27, CDKN1C, CLDN18, COX7A2, DDIT3, DHRS3, EGFR, FABP3, GJB3, GLMN, IKZF4, ITGB7, KCNN1, KIF2C, KRT8, LAMP2, LMAN1, MCM2, MYC, OPTN, PARP9, PLIN2, PTGIR, RHOA, SAC3D1, SATB1, SERP1, SLC6A12, SORD, STAT2, TANK, TMPRSS3, VPS37B
Column: bt-30-1-98-supple2.xlsx-Hallmark_pathways-IER2

Genes (40): ANGPTL4, AP3S1, C9, CD55, CDKN2C, CSRP2, DIO1, DKC1, DLGAP5, GBP4, GCH1, GPD1, GSTK1, GTF2F1, GUCY1A1, HLA-F, HMOX1, IL32, IL6, IMP4, INCENP, IRAK4, KAT2B, LIFR, MAL2, MYL7, NT5C3A, PNPT1, PRKAR2B, PRLR, PSMB9, RARA, RPL39L, SAMHD1, SELENOP, SUCLG1, TIMP2, TNFSF9, TRIB3, YIPF6
Column: bt-30-1-98-supple2.xlsx-Hallmark_pathways-REL

Genes (40): ABCG4, ACO2, APOBEC3G, ARFIP1, ARHGAP5, AURKB, BTG2, CALCRL, CD9, CDKN1B, CITED2, CREG1, CSF2, DHRS7, EIF4EBP1, GJA1, GRWD1, HERC6, HLA-E, IFI44L, IL17RB, ITGB5, KLK8, LAMA3, LEPR, NARF, NDUFS6, NFIL3, PLPP1, PROS1, RFC4, RGS16, SLC1A4, SLC25A4, SLC2A5, SNAPC4, TIAM1, TRIM25, TSC1, VLDLR
Column: bt-30-1-98-supple2.xlsx-Hallmark_pathways-CFLAR

Genes (41): AAAS, ALDH8A1, ANP32E, APOD, APOM, BCKDHB, CBFA2T3, CBL, CBR1, CD2, CDC25A, CDK2, CHRNA1, CLU, CMPK2, CSF3, DUT, EIF4A1, FAH, FANCC, FCN1, FOS, GCLM, GSN, HMGCS1, JMJD6, LAMC2, NDUFA7, PAPSS2, PCSK4, PLOD2, PPARG, PRDX1, PRKAB1, PROP1, PSME1, SPP1, STEAP4, TIMP1, TIMP3, UNG
Column: bt-30-1-98-supple2.xlsx-Hallmark_pathways-RIPK2

Genes (40): ACLY, ALDH2, AURKA, BMP2, CCL5, CD9, DMAC2L, EIF2S1, EXT1, F2RL2, FBXO7, FH, GLDC, GOT1, GPR132, GRHPR, GUCY1A1, GZMK, IDI1, IL13, LEF1, LGALS7, MPHOSPH10, NASP, NET1, NR3C2, NRAP, PLAAT3, POLR1H, PSMA4, QSOX1, SAMD9L, SFN, SSPN, STOM, TFF3, TOR1AIP2, TRIP13, TSPAN8, WARS1
Column: bt-30-1-98-supple2.xlsx-Hallmark_pathways-NFKBIE

Genes (40): ABCA6, ACOT2, BMPR1B, CASP1, CD9, CMKLR1, COL3A1, CTNNA1, CXCL3, DST, EPSTI1, F3, FAS, H1-0, H2AX, HRAS, HSD11B1, IFNGR1, IL4R, LRPPRC, ME2, MLLT10, NDUFV2, PDGFB, PRKCB, RFC4, RPS3, RTP4, SERPINE1, SLC29A2, SLC7A5, SOCS1, SRP19, STAG1, STX5, TATDN2, TGFBRAP1, TIMP3, TPI1, UGCG
Column: bt-30-1-98-supple2.xlsx-Hallmark_pathways-NR4A3

Genes (40): AMPH, CCND1, CCND3, CD99, CFH, CLU, ELOVL6, FASLG, G0S2, GINS2, GNA14, GPX1, HEBP1, HMMR, ITPA, KCNH1, MVP, NAT1, NFKBIZ, NLRP3, NOS1, OXA1L, PDK2, PDK3, PLK2, PTPN2, RABGAP1, RETSAT, SCRN1, SERPINA5, SLC35B1, SLC5A6, SNRPG, SPAG4, STARD4, TGFB1, TMEM176B, UBA7, VCAM1, XPOT
Column: bt-30-1-98-supple2.xlsx-Hallmark_pathways-PHLDA1

Genes (40): ABCC8, ADGRA2, ANKZF1, ART3, ASNS, BCL10, CASP1, CASP10, CCN1, CTNNB1, CYB5R1, DCC, E2F8, EIF4E, FADS1, FBXO5, FLNB, FSCN1, GJA5, HBD, IL15RA, IL4R, IMPA2, IQGAP2, JAGN1, KARS1, LSM4, MAP3K8, MDH2, MIOS, NDUFC1, P4HA2, PARP14, PHB2, POM121, PREP, PSME2, SEC31A, SLC22A5, TLR6
Column: bt-30-1-98-supple2.xlsx-Hallmark_pathways-IER5

Genes (40): ADORA2B, ARAP3, B2M, BRCA1, BRF2, CA2, CCNB2, CHAC1, CITED2, CLN6, CLTC, COL16A1, DHCR7, EDIL3, EPHX2, GAPDHS, HSP90AA1, IGF2R, ITGA4, LAPTM5, LRP1, LTA4H, MXD1, MYF6, NUDT4, PECR, PF4, POLQ, PSMD14, RAB4A, RCHY1, RRAD, SNCB, SSB, TMEM97, TNFAIP2, UGP2, UQCR11, VAMP7, WFS1
Column: bt-30-1-98-supple2.xlsx-Hallmark_pathways-TNFSF9

Genes (40): ALDOB, BCKDHB, CALD1, CAT, CD37, CD38, CDC25B, COL1A2, COL2A1, CSF2, CTSD, EIF4H, ENO2, EZH2, FBXO9, FGD4, GCH1, GNAI2, GP9, IDH3G, IFITM2, LPIN2, MYBL2, MYH2, MYOF, NDUFA5, NIBAN1, NPHP1, PCNA, PEX12, POLE3, PSMA4, PTGES, RFC5, SCAMP3, SLC26A2, STC2, TGFB2, TRIM5, TSC2
Column: bt-30-1-98-supple2.xlsx-Hallmark_pathways-GEM

Genes (39): ABR, ACSL4, AIFM3, AP2B1, C1S, CAB39L, CAT, CD79A, CDH1, CLGN, CS, DUSP14, FAH, FGF22, GOT2, GPX3, IL6, INSIG1, JUN, MAGEE1, MAPK12, OLR1, PDIA5, PDK3, PLSCR1, POLD1, PPA1, RAD21, RAD23A, RPS27L, S100A9, SAC3D1, SMS, SRSF3, STC2, TGFBI, UGT2B17, UROS, WWC1
Column: bt-30-1-98-supple2.xlsx-Hallmark_pathways-GADD45A

Genes (38): ATP6V1G1, CCN5, CCT4, CD38, CIDEA, CLP1, CPAP, CTSK, CTSZ, CYP2S1, ELMOD3, EMP2, ERRFI1, EXT2, FBLN1, FYN, GNMT, HPRT1, IDH2, INHBB, LAP3, MAST2, NABP1, NPY4R, PALS1, PGAM2, PLAUR, PPP1CA, PTGER2, RAB22A, RACGAP1, RB1, SOCS1, STMN1, WAS, YKT6, YWHAH, ZMIZ1
Column: bt-30-1-98-supple2.xlsx-Hallmark_pathways-CXCL10

Genes (40): ABCA9, ABCC5, ACAA1, ACVRL1, AP3B1, ATP5PB, AURKA, BRPF3, CASP1, CKS1B, CSF3R, DLK2, DUSP3, ELANE, ENO3, GDA, ITGAE, JUP, LAMP3, LDHA, LSM1, MTOR, MYC, MYOG, NCK1, NME4, ORM1, OVOL2, PPP1R15A, PPP3R1, RAP1GAP, SEMA3B, SGCB, SGK1, SLC25A13, SUV39H1, TFDP1, TMCC2, WDR37, ZNF639
Column: bt-30-1-98-supple2.xlsx-Hallmark_pathways-PLK2

Genes (40): ACSL5, ACTN2, BLVRA, CASP9, CDKN3, CENPF, CLCN2, CRYZ, DLG5, ECM1, EIF2S2, FBP1, GBP4, GNAI1, HCCS, HGF, HMGCR, HMMR, HSP90B1, ICAM1, IL1B, ITPK1, KPNA2, MERTK, MUC1, MYC, MYH4, PIM1, PLAT, PNRC1, POLH, PRIM1, PRIM2, RETSAT, SDAD1, SOD2, SPI1, TPD52, WNT16, ZMIZ1
Column: bt-30-1-98-supple2.xlsx-Hallmark_pathways-BHLHE40

Genes (40): ABCA2, AEBP1, AGO2, APOC1, ATP6V1H, CDA, CDK4, CLU, E2F1, EIF4A2, ESRRA, GAPDH, GATA1, GYPC, HADHB, HMOX1, HPGD, IL4, INSIG1, KIF20B, LAMA2, LONP2, MAP3K7, MAPKAPK2, MSH2, NCOA7, PDK3, PMP22, RAB40C, RBP4, RDH16, RELA, SLC35B2, SLC6A14, SOX3, TMEM164, TNFRSF21, VPS28, WARS1, ZNRF4
Column: bt-30-1-98-supple2.xlsx-Hallmark_pathways-EGR2

Genes (40): AGFG1, ANKH, ARL3, ATF3, ATP5PD, ATXN2, CDKN3, CDON, CHAF1A, CHPT1, CRIP2, CXCR4, DHCR24, DHFR, EIF4E, ERCC5, FDPS, FSTL3, GBF1, GCKR, HBEGF, HIBCH, IL15, INMT, ITGB1BP2, LAYN, LY96, MT3, PGF, PIK3R5, PSME1, RBM38, SNRPD3, SOD2, STAT2, TMEM140, TNFAIP6, TNFRSF21, TSG101, WASF2
Column: bt-30-1-98-supple2.xlsx-Hallmark_pathways-SOCS3

Genes (40): ABCA8, ALB, ATAD2, CASP7, CD74, CDA, CDH13, CTSS, DHCR7, FLT4, GAPDHS, GNAI3, GPC4, GRB2, IARS1, IL7R, ISG20, KLK10, KLK8, KRT18, LGALS3, MED13L, MEF2C, MYH10, NFIL3, NOLC1, NT5E, PDHA1, PFN1, PIK3R3, PPP1R2, PRDX2, PSMD1, SLA, SLC12A3, SNAP91, SUCLG1, TPM2, UGDH, USP11
Column: bt-30-1-98-supple2.xlsx-Hallmark_pathways-SLC2A6

Genes (40): ALCAM, CAV2, CD47, CENPE, CHST2, CNN2, DDIT3, DDX10, ECD, EGFR, ELOVL5, FADS1, FLT3LG, GMPR, GSPT1, GSTZ1, IL18, IMMT, INHBA, IRF1, IRF2, LUM, MTHFD1, NDUFA8, NOS1, NOTCH2, PFKM, PRSS36, PSMG1, RACK1, RHOB, RNF123, RPA1, SEMA3B, SERPINC1, SPON1, SRF, STAT5A, TAF1C, YBX2
Column: bt-30-1-98-supple2.xlsx-Hallmark_pathways-PTGER4

Genes (40): ADH7, ANXA1, ATP1A1, BMP2, BUB3, CCND2, CHFR, CKM, CNN3, CYTH2, DAB2, DIO1, DLD, DNTT, FABP5, GABBR1, GEMIN4, GNE, GOT2, IDH3B, ITGA7, KRT18, LMNA, MINPP1, PFN1, PLA2G12A, PRF1, PSMA3, RAPGEFL1, RET, SLC38A2, STMN1, STS, SYNJ2, TAOK2, TARBP2, TGFB1, TMEM45A, TRIM14, UCHL5
Column: bt-30-1-98-supple2.xlsx-Hallmark_pathways-DUSP5

Genes (40): AMIGO2, B4GALT2, BCAN, BNIP3, CD82, CPB1, CSF2, DHRS1, EMP3, FCGR1A, FUCA1, GADD45B, GZMB, HMGCS1, IGFBP7, IL12RB1, ITIH1, JAK2, MAPK10, MDH1, MID1, MRAP, OPA1, PABPC4, PDLIM3, PLEK2, POLH, PROCR, RXRA, S100A11, SLC16A1, SMAD7, SMARCC1, SMC1A, TARS1, TIPIN, TNP2, TNS1, TRAF1, YKT6
Column: bt-30-1-98-supple2.xlsx-Hallmark_pathways-SERPINB2

Genes (39): ALDH18A1, ARID5B, ATF3, BASP1, CACNA1H, CALR, CCT5, CDK2, CETN2, CPEB2, CRAT, CTSE, EPCAM, EZH2, FDXR, FUT8, H2AC25, IGF2, IL2RA, IL7, ILF3, INSIG1, ITGB1BP1, KLC1, LCLAT1, LCP2, MAGIX, MAP1B, MDK, PLIN2, PRSS23, RNF4, SLC25A11, SLC26A2, TJP3, TK1, TNFSF9, VNN1, ZW10
Column: bt-30-1-98-supple2.xlsx-Hallmark_pathways-NFIL3

Genes (39): ARHGDIG, ATP5ME, CAV1, CDC14B, CDC7, CDCA8, CNDP2, CYC1, DDIT4, DMTN, DNAJA1, ETFDH, FBN1, GALC, GSN, HBZ, IFI30, IFNB1, IL3RA, INPPL1, ITGA5, MARK4, MIOX, NMUR1, NR1H4, POLD1, PRPS2, PTPN11, SIAH1, SLC22A5, SLC26A2, SOCS1, SOCS3, SQLE, TENT4A, THEM4, TP63, TTR, ZEB1
Column: bt-30-1-98-supple2.xlsx-Hallmark_pathways-SERPINE1

Genes (39): ACP1, ADAM10, ALDH2, AMPD3, ARL4A, ARL8A, CACNG1, CALML5, CANT1, CASP5, CD36, CDKN2A, CLDN6, CYFIP1, ESPL1, FCMR, HDGF, HSPA4L, HSPA9, IGFBP5, IL12RB1, IL2RB, INCENP, IRF2, ITPK1, JAK2, KLF1, MGP, MST1, PDHB, PTEN, RETSAT, RIT1, SLC25A19, SLC6A6, SNAP25, SULT1A1, TNFAIP8, VCAN
Column: bt-30-1-98-supple2.xlsx-Hallmark_pathways-TRIB1

Genes (38): ACE, ARPC2, ATP5MF, BCL2, CCR1, CDK7, CEP57, CHKA, CKS1B, CSF1, DYRK1A, ECI2, EPHX1, F3, FETUB, GPC3, HLA-DMA, IFI30, IRF1, KRT1, MKNK2, NCAPD2, PCP4, PDE4B, PPFIA4, PRPF31, RAB5A, RNF11, SEC11A, SLC12A2, SLC29A1, SMAD7, STAT4, SULT2B1, TLR1, VEGFA, XPO7, XRCC5
Column: bt-30-1-98-supple2.xlsx-Hallmark_pathways-TIPARP

Paper: PMC8724844 (part 1 of 138)
